Paper: PMC2888580
Gene lists read by software from the paper's tables and supplementary files (Rummagene). Names were converted to human gene symbols, whatever the organism studied; row order is not kept.

Column: pone.0011173.s012.xls-Sheet1-Table_S7_Localization_of_editing_sites_within_Alu_sequences_Mar_2006_assembly_UCSC
Caption: neuronal culture and the EBs. Specific localization of each editing site is given in **table S7**  Localization of editing sites within Alu sequences (Mar. 2006 assembly (UCSC)).(0.02 MB XLS)  Click here for additional data file
Genes (6): BRCA1, F11R, MDM4, FANCC, RBBP9, CARD11

Column: pone.0011173.s008.xls-Sheet1-Table_S3_Altered_cancer_related_genes_after_ADAR1_knockdown
Caption: and downregulated cancer related genes were significantly overrepresented (p<0.05; Figure 5, Table 1 and **Table S3**)  Cancer related genes that were regulated after ADAR1 knockdown. This table represents cancer related genes whose expression level was changed at least 1.5 fold as a result of ADAR1 silencing. Analysis was performed using Ingenuity IPA software.(0.02 MB XLS)  Click here for additional data file
Genes (100): AVP, EPO, KRT18, CYP24A1, EREG, EPAS1, CACNA1C, MAB21L1, LIF, IER3, TNFRSF18, EGR4, HSD17B2, CAMP, PRRX2, KCNG2, TCL1A, FOSL1, DGAT2, RAMP1, SEMA3B, RARA, DUSP5, TLX1, SSTR3, LGALS4, KCNH2, HOXB13, KLRK1, GALR1, S100A6, LPA, NRL, DRD5, MMP12, FGF8, MT2A, WNT7A, CRELD1, SERPINA3, TNNC2, MBNL2, MLPH, BCL3, FOXF2, SIRPA, KLF8, GRM1, PTGDS, CXCL6, HPN, FOXC1, KLK11, FABP4, PRELP, PPP3R2, GADD45GIP1, FGF3, CD8B, NGFR, DGCR6L, MT1F, LTF, SSTR4, GPM6A, KCNK2, PYCARD, KCNJ11, HOXA10, RUNX1, ICOSLG, RPL4, LHB, ZBTB16, LTC4S, CD247, CRH, IGLL1, WNT10B, PDE2A, KLK3, WASF2, PPP3R1, PDLIM2, RAMP2, DOK3, CHRNA10, GJA4, TBC1D2B, MMP10, EIF4B, SYNPO2L, SMARCD3, LBP, ARF6, ARHGDIG, RBL1, LIMD2, CHRNB4, MEX3D

Column: pone.0011173.s008.xls-Sheet1-Unnamed_1
Genes (118): LIN7C, VRK2, NUFIP1, KIF14, DNMBP, TP53BP1, TERF1, HPS3, NUF2, AKR1C2, SPAST, FLRT2, BUB1, TOB1, NUDT5, ALPL, RPL7, DIAPH2, SLC1A1, RB1, GCC2, CREB1, HMGB1, UBE2D1, OCLN, GGH, RPL19, PIP5K1A, PROM1, CLEC2D, MMP1, FBXW7, EIF2AK2, ELMO1, IL6ST, PLGLB2, DST, TFRC, XRCC2, WEE1, FN1, TLK1, SKIL, INSR, P4HA1, ID3, MGAT4C, HES1, PTPN4, GLMN, BRIP1, EFS, ZMYM2, TCF7L2, PLXNB2, DIAPH1, SORBS2, MGAT5, POLE2, PDGFRA, PLK1, GPC3, PWWP3B, ANTXR1, RSF1, CAMK2N1, CENPE, AKAP1, FST, CXADR, TFDP1, KIT, TPT1, ZNF138, TTC3, BRCA1, RAD17, CDH1, VDR, SET, NKTR, CALCB, APOC1, OLFML3, FLT1, LSM1, ST6GAL1, CTSL, STK17A, IDO1, LARP7, ROCK1, CLK4, BUB3, TMSB4X, MDM4, ITGA5, IL1RAP, PBK, SFRP1, ITGA6, ACTN3, KDR, CHUK, CCT4, KRAS, PPAT, DSG2, IFITM1, SCN5A, HAS2, DHFR, PDE8A, TFDP2, SOS1, MAPK8, PTEN, HSPE1
